Paper: PMC12361127
Gene lists read by software from the paper's tables and supplementary files (Rummagene). Names were converted to human gene symbols, whatever the organism studied; row order is not kept.

Column: fcell-13-1643817.nxml-TABLE_1-Gene_name
Genes (11): MT-CO2 MT-ND4L MT-ND6 MT-ND5 MT-CO1 MT-CYB MT-ND1 MT-ATP6 MT-ND2 MT-CO3 MT-ND4

Column: Table1.xlsx-Plus_Strand-Gene
Genes (11): MT-CO2 MT-ND1 MT-ND4L MT-ND5 MT-ND3 MT-CO3 MT-ATP6 MT-CO1 MT-ND4 MT-CYB MT-ND2

Column: Table1.xlsx-Minus_Strand-Gene
Genes (13): MT-ND1 MT-ND5 MT-ND4L MT-ND2 MT-ATP6 MT-CO2 MT-ND6 MT-ND4 MT-ND3 MT-CO1 MT-CO3 MT-ATP8 MT-CYB
